Paper: PMC6791377
Source: Rummagene, which extracts columns of genes from supplementary tables. Genes are given as human symbols even where the study used another organism, and not in the table's order.

Column: oncotarget-10-5768-s002.xlsx-Sheet1-Supplementary_Table_1_The_top_150_DEGs_downregulated_for_the_combined_dataset_of_MYC_silenced_versus_non_silenced_AGP01_cells
Genes (147): PDZD11, CAPZA1, BZW2, POMGNT1, LUC7L3, SAMD4B, LIG3, ABHD17A, EMC2, UCHL5, SLC30A9, RABGGTB, MID1, ZFPL1, RPL36AL, CAV2, RAP1B, SNRPG, POP5, DGKZ, CDC42EP1, ODF2, PPIL1, CIAPIN1, WDR75, CEBPD, OLA1, PJA2, KAT8, PRMT7, TEX30, GMPR2, NHP2, IDH3G, SPR, DGKA, MRPS2, CDC23, NAA20, ZPR1, UXT, PSMB6, MCMBP, HPRT1, PRKAR2A, SNRPA1, SMYD5, ACAA1, TENT4A, GOLPH3, EI24, DCTPP1, THOC6, ATP5F1D, NDUFAF3, TIMM17A, PGM2, HAT1, AGK, TRPC4AP, BCAS2, PIN4, ANAPC7, DDX19B, TADA3, MAP2K3, HTATSF1, CLPX, ZCRB1, MRPL4, RBM42, GMPS, IARS2, HMGCR, SMARCB1, TWF2, PSMA6, CEBPZ, COG8, COPZ1, MED15, DTD2, NR1H2, RNPEPL1, ARL8B, CNIH4, SDHB, JUND, SCAP, SSB, ZC3H14, NDUFA2, COQ9, IDH3B, SLC39A7, EIF3M, TIPARP, RRP9, NTS, BRAF, MTHFD1L, TOM1, CSNK2B, GPS1, TAF9, EIF3K, ACBD3, GPR15, POC1A, CISD1, EXOC6B, TMEM43, ATP5PB, SCP2, CDK5RAP3, DHCR7, LPCAT3, IER3, PRPS2, CTDNEP1, RHOG, AIMP1, PTDSS2, UBXN6, PSMA5, MRPL13, CTNNBL1, EDC4, PORCN, VPS4A, KARS1, KLHDC4, CHTOP, MTA2, NOP58, SETSIP, CCNB2, MRPL2, BAX, NOP10, RRP1, SEC61B, RGL2, SINHCAF, ACTL6A, MSH2, SDF2
